Paper: PMC12230208
Gene lists read by software from the paper's tables and supplementary files (Rummagene). Names were converted to human gene symbols, whatever the organism studied; row order is not kept.

Column: v1.xml-Table_1-Gene
Genes (47): FANCG, DAXX, NTRK3, PIK3CA, MSH6, NF1, TP53, SDHB, FANCC, RB1, SMAD4, FBXW7, CTCF, FLT1, PIK3C2G, EGFR, FGFR1, EP300, WT1, MAP2K4, RET, DNMT3A, CBL, CIC, TGFBR2, CHEK1, SETD2, DDR2, CASP8, SMARCA4, XPO1, PMS2, DOT1L, KDM6A, SGK1, MAP3K1, CTNNA1, KDM5C, PRDM1, TSC2, PBRM1, EPHA3, SF3B1, POLE, JAK2, PTCH1, MSH2
